Paper: PMC9921988
Gene lists read by software from the paper's tables and supplementary files (Rummagene). Names were converted to human gene symbols, whatever the organism studied; row order is not kept.

Column: peerj-11-14784-s006.xlsx-Sheet_1-1399_oxidative_stress_genes
Caption: Univariate COX analysis of 139 differentially expressed genes in the TCGA KIRC cohort  Click here for additional data file
Genes (1334): A2M, AARS2, ABCA1, ABCB1, ABCC1, ABCC2, ABCC3, ABCC8, ABCD1, ABCG2, ABL1, ACACA, ACAD8, ACAD9, ACADL, ACADM, ACADS, ACADVL, ACE, ACE2, ACHE, ACO1, ACO2, ACOX1, ACOX2, ACP1, ACSL4, ACTA1, ACTB, ACTG1, ACTN2, ACTN4, ADA, ADAM10, ADAM17, ADAMTS13, ADCY10, ADCYAP1, ADH1A, ADH1C, ADH5, ADIPOQ, ADM, ADORA2A, ADPRS, ADRB1, ADRB2, ADRB3, ADSL, AGER, AGRN, AGT, AGTR1, AHR, AHSP, AIF1, AIFM1, AKAP9, AKR1A1, AKR1B1, AKT1, AKT2, ALAD, ALB, ALDH1A1, ALDH2, ALDH3A1, ALDH3A2, ALDH3B1, ALDH9A1, ALOX12, ALOX15, ALOX5, AMPD1, ANG, ANGPT1, ANGPT2, ANK2, ANXA11, ANXA2, ANXA5, AOC3, AOX1, APAF1, APC, APEX1, APOA1, APOB, APOE, APOH, APP, AQP1, AQP4, AR, AREG, ARG1, ARG2, ARNT, ASL, ASPA, ASS1, ATF2, ATF3, ATF4, ATF6, ATG5, ATM, ATP13A2, ATP2A2, ATP5F1A, ATP5PD, ATR, ATXN1, ATXN2, ATXN3, AURKA, AVP, B2M, BACE1, BACH1, BACH2, BAD, BAG3, BAK1, BAX, BBC3, BCHE, BCL2, BCL2A1, BCL2L1, BCL2L11, BCL6, BCR, BDKRB2, BDNF, BECN1, BGLAP, BIRC5, BLK, BLOC1S1, BLVRB, BMP2, BMP4, BMP6, BRAF, BRCA1, BRCA2, BRF2, BSG, BTD, C1QBP, C3, C4A, C4B, C5, C5AR1, C9orf72, CACNA1A, CACNA1C, CACNA1S, CACNA2D1, CACNB4, CALB1, CALB2, CALCA, CALM1, CALM2, CALM3, CALR, CAMK2G, CAMK4, CAMKK2, CAMP, CANX, CAPN2, CAPN3, CARS2, CASP1, CASP2, CASP3, CASP4, CASP7, CASP8, CASP9, CASQ2, CAT, CAV1, CAV3, CBS, CCK, CCL11, CCL2, CCL3, CCL4, CCL5, CCN2, CCNA2, CCNB1, CCND1, CCNF, CCR5, CCR6, CCR7, CCS, CD274, CD28, CD34, CD36, CD38, CD4, CD40, CD40LG, CD44, CD46, CD55, CD69, CD79A, CD80, CD86, CDC25C, CDC42, CDH1, CDH2, CDH5, CDK1, CDK2, CDK4, CDK5, CDK6, CDKN1A, CDKN1B, CDKN2A, CDKN2B, CDKN3, CEBPB, CFAP410, CFH, CFI, CFLAR, CFTR, CHAT, CHCHD10, CHCHD2, CHEK1, CHGA, CHKA, CHKB, CHMP2B, CHUK, CIITA, CLEC4A, CLIC1, CLU, CNR1, CNTF, COA8, COL2A1, COMT, COQ2, COX15, COX5A, COX6B1, CP, CPOX, CPQ, CPT1A, CPT1B, CPT2, CR1, CR2, CRAT, CREB1, CREBBP, CRH, CRHR1, CRP, CRYAA, CRYAB, CS, CSF1, CSF2, CSF3, CSK, CST3, CTLA4, CTNNB1, CTSB, CTSD, CTSG, CTTN, CUL1, CUL3, CX3CR1, CXCL1, CXCL10, CXCL12, CXCL16, CXCL2, CXCL8, CXCL9, CXCR1, CXCR3, CXCR4, CYB5A, CYB5R3, CYBA, CYBB, CYC1, CYCS, CYGB, CYP11A1, CYP11B2, CYP17A1, CYP19A1, CYP1A1, CYP1A2, CYP1B1, CYP20A1, CYP21A2, CYP27A1, CYP2A6, CYP2B6, CYP2C19, CYP2C8, CYP2C9, CYP2D6, CYP2E1, CYP3A4, CYP3A5, CYP4F2, DAO, DAPK1, DAXX, DBH, DCTN1, DDAH1, DDAH2, DDC, DDIT3, DECR1, DEPDC5, DES, DGKQ, DHCR24, DHFR, DIABLO, DLD, DLG4, DLST, DMD, DMPK, DNAH8, DNAJB1, DNAJC13, DNASE1, DNM1L, DNM2, DNMT1, DRD1, DRD2, DRD3, DRD4, DRD5, DSP, DSPP, DUOX1, DUSP1, DUSP19, DYNC1H1, DYNLL1, DYRK1A, DYSF, E2F1, ECE1, ECHS1, EDN1, EDNRA, EDNRB, EEF1A1, EEF2, EGF, EGFR, EGR1, EHHADH, EIF2AK1, EIF2AK2, EIF2AK3, EIF2AK4, EIF2B3, EIF2B4, EIF2S1, EIF4E, EIF4EBP1, EIF4G1, ELAC2, ELANE, ELAVL1, ELK1, ELN, ENC1, ENDOG, ENG, ENO1, ENO2, EP300, EPAS1, EPHA3, EPHA4, EPHX1, EPHX2, EPO, EPRS1, EPX, ERBB2, ERBB4, ERCC6, ERCC8, ERN1, ERO1A, ESR1, ESR2, ETFA, ETFB, ETFDH, ETS1, EZH2, F2, F3, F5, F8, FAAH, FABP1, FADD, FAM120A, FANCD2, FARS2, FAS, FASLG, FASN, FCGR2A, FCGR2B, FCGR3A, FCGR3B, FDXR, FECH, FGF1, FGF2, FGF7, FGFR1, FH, FIG4, FIS1, FKBP1B, FKBP5, FKRP, FLT1, FMO1, FMO2, FMO3, FMO4, FMR1, FN1, FOS, FOXJ1, FOXM1, FOXO1, FOXO3, FOXO4, FOXP3, FRZB, FTH1, FTL, FUS, FXN, FYN, G3BP1, G6PD, GAA, GAD1, GADD45A, GADD45B, GADD45G, GAL, GAP43, GAPDH, GBA1, GCDH, GCH1, GCLC, GCLM, GDF15, GDNF, GFAP, GFER, GFM1, GFM2, GGT1, GH1, GHRL, GIGYF2, GJA1, GLA, GLE1, GLO1, GLRX, GLRX2, GLS, GLS2, GLT8D1, GLUD1, GLUD2, GLUL, GNAS, GP1BA, GPT, GPX1, GPX2, GPX3, GPX4, GPX5, GPX7, GPX8, GRB2, GRIA1, GRIN1, GRIN2A, GRIN2B, GRM1, GRM5, GRN, GSK3B, GSN, GSR, GSS, GSTA1, GSTA2, GSTA4, GSTM1, GSTM2, GSTM3, GSTM4, GSTM5, GSTO1, GSTO2, GSTP1, GSTT1, GTPBP3, GYG1, GZMB, H2AC18, H2AX, H2BC21, H3C14, H6PD, HADH, HADHA, HADHB, HAMP, HAO1, HBA1, HBB, HBEGF, HBG2, HCRT, HDAC1, HDAC2, HDAC9, HERPUD1, HFE, HGF, HIF1A, HK1, HK2, HLA-A, HLA-B, HLA-DRA, HLA-DRB1, HMGB1, HMGCL, HMGCR, HMOX1, HMOX2, HNF1A, HNF4A, HNRNPA1, HP, HPRT1, HPSE, HPX, HRAS, HRH1, HRH2, HSD17B10, HSD17B4, HSF1, HSP90AA1, HSP90AB1, HSP90B1, HSPA14, HSPA1A, HSPA1B, HSPA4, HSPA5, HSPA6, HSPA8, HSPA9, HSPB1, HSPB2, HSPD1, HSPG2, HTR1A, HTR2A, HTR2C, HTR3A, HTRA2, HTT, HYOU1, IAPP, ICAM1, IDH1, IDH2, IDO1, IFNA1, IFNAR1, IFNB1, IFNG, IGF1, IGF1R, IGF2, IGF2BP1, IGF2BP2, IGF2R, IKBKB, IKBKG, IL10, IL11, IL12B, IL13, IL15, IL16, IL17A, IL18, IL1A, IL1B, IL1R1, IL1RAPL2, IL1RN, IL2, IL23A, IL2RA, IL2RB, IL3, IL33, IL4, IL5, IL6, IL6R, INS, INSR, IRAK1, IREB2, IRF1, IRF5, IRS1, ISCU, ISG15, ITGA2, ITGAL, ITGAM, ITGB1, ITGB2, ITGB3, ITIH4, ITPR1, JAK1, JAK2, JAZF1, JUN, JUNB, KCNE1, KCNE2, KCNH2, KCNJ2, KCNJ5, KCNMA1, KCNQ1, KCNT1, KDR, KEAP1, KIAA0319L, KIF1B, KIT, KL, KLF2, KLF4, KLRK1, KNG1, KRAS, KRIT1, KRT18, KRT8, LAMP1, LAMP2, LANCL1, LBR, LCAT, LCK, LCN2, LDLR, LEP, LGALS1, LGALS3, LIN28B, LMNA, LONP1, LOX, LPA, LPL, LPO, LRPPRC, LRRK2, LTA, LTF, LYN, LYRM4, MAOA, MAOB, MAP2, MAP2K1, MAP2K3, MAP2K4, MAP2K6, MAP2K7, MAP3K1, MAP3K11, MAP3K5, MAP3K7, MAPK1, MAPK10, MAPK11, MAPK12, MAPK13, MAPK14, MAPK3, MAPK7, MAPK8, MAPK8IP1, MAPK9, MAPKAPK2, MAPKAPK3, MAPKAPK5, MAPT, MATR3, MB, MBL2, MBP, MCL1, MCU, MDH1, MDH2, MDM2, MECOM, MECP2, MET, MFN2, MGMT, MGST1, MICB, MIF, MKI67, MLYCD, MMD, MME, MMP1, MMP13, MMP14, MMP2, MMP3, MMP7, MMP8, MMP9, MPO, MRAP, MRPL44, MRPS14, MRPS16, MRPS22, MRPS34, MSH2, MSN, MSR1, MSRA, MSRB1, MSRB2, MSRB3, MT-ATP6, MT-CO1, MT-CO2, MT-CO3, MT-CYB, MT-ND1, MT-ND2, MT-ND3, MT-ND4, MT-ND5, MT-ND6, MT3, MTA1, MTFMT, MTHFR, MTO1, MTOR, MTR, MTRFR, MTTP, MUC1, MUC5AC, MUTYH, MYC, MYD88, MYH6, MYH7, MYLK, MYO9A, NAGS, NAMPT, NAT2, NCAM1, NCF1, NCF2, NCF4, NDRG1, NDUFA1, NDUFA10, NDUFA12, NDUFA13, NDUFA6, NDUFA9, NDUFAF2, NDUFB8, NDUFB9, NDUFS1, NDUFS2, NDUFS3, NDUFS4, NDUFS6, NDUFS7, NDUFS8, NDUFV1, NDUFV2, NEDD8, NEFH, NEFL, NEIL1, NEK1, NES, NFE2L1, NFE2L2, NFKB1, NFKBIA, NFU1, NGB, NGF, NGFR, NLRP1, NLRP3, NME1, NOD2, NOL3, NOS1, NOS1AP, NOS2, NOS3, NOSIP, NOSTRIN, NOTCH1, NOX1, NOX4, NPM1, NPPA, NPPB, NPY, NQO1, NQO2, NR1H2, NR1H4, NR2C2, NR3C1, NR3C2, NR4A2, NRAS, NRF1, NRG1, NTF3, NTF4, NTHL1, NTRK1, NTRK2, NTS, NUDT1, ODC1, OGDH, OGG1, OLR1, OPA1, OPRD1, OPRM1, OPTN, OSER1, OSGIN1, OSGIN2, OSM, OTC, OXA1L, OXR1, OXSR1, OXT, OXTR, P4HB, PAH, PARK7, PARP1, PC, PCNA, PDCD1, PDE4A, PDE5A, PDGFB, PDGFRB, PDGFRL, PDHA1, PDIA2, PDIA3, PDK1, PDLIM4, PDYN, PECAM1, PENK, PEPD, PEX11B, PEX12, PEX5, PF4, PFKM, PFN1, PGAM5, PGD, PGK1, PHYH, PIGA, PIK3C2A, PIK3C3, PIK3CA, PIK3CB, PIK3CG, PIK3R1, PIK3R2, PINK1, PKD1, PKLR, PKM, PKP2, PLA2G2A, PLA2G4A, PLA2G6, PLA2G7, PLAT, PLAU, PLAUR, PLCB1, PLCG1, PLD1, PLG, PML, PNKP, PNPT1, POLG, POMC, PON1, PON2, PON3, POR, POU5F1, PPARA, PPARD, PPARG, PPARGC1A, PPIA, PPIF, PPIG, PPOX, PPP1R15A, PPP3CA, PPP5C, PRDM10, PRDX1, PRDX2, PRDX3, PRDX4, PRDX5, PRDX6, PRKAA1, PRKAA2, PRKAB1, PRKCA, PRKCB, PRKCD, PRKCG, PRKCZ, PRKD1, PRKD2, PRKG1, PRKN, PRL, PRNP, PRODH, PRPH, PSEN1, PSEN2, PSIP1, PTEN, PTGIS, PTGS1, PTGS2, PTK2, PTK2B, PTPA, PTPN1, PTPN11, PTPN22, PTPN3, PTPRC, PTS, PTX3, PVALB, PXN, PYCR1, PYCR2, PYGM, QDPR, RAB5A, RAC1, RAC2, RAD51, RAF1, RAG2, RARA, RB1, RBP4, RCAN1, RELA, REN, REST, RETN, RHOA, RHOD, RNASE3, RNF112, ROCK1, RORA, RPA1, RPS27A, RPS6KA5, RPS6KB1, RPTOR, RRM2B, RTN4, RUNX2, RXRA, RYR1, RYR2, RYR3, S100A8, S100A9, S100B, SCARA3, SCARB1, SCGB1A1, SCN2A, SCN4A, SCN4B, SCN5A, SCO1, SCO2, SCP2, SDC1, SDHA, SDHAF1, SDHAF2, SDHB, SDHC, SDHD, SELE, SELENOK, SELENON, SELENOP, SELENOT, SELL, SELP, SENP3, SERPINA1, SERPINA3, SERPINE1, SERPINF1, SERPINH1, SESN1, SESN2, SET, SETD2, SETX, SFTPB, SFTPD, SFXN4, SGCB, SGK1, SHC1, SIAH1, SIGMAR1, SIL1, SIRT1, SIRT2, SIRT3, SIRT6, SLC11A2, SLC17A5, SLC18A2, SLC18A3, SLC19A3, SLC1A1, SLC1A2, SLC1A3, SLC22A5, SLC25A1, SLC25A13, SLC25A20, SLC25A27, SLC25A3, SLC25A4, SLC2A1, SLC2A4, SLC40A1, SLC4A1, SLC5A7, SLC6A2, SLC6A3, SLC6A4, SLC7A1, SLC7A11, SLC8A1, SLPI, SMAD2, SMAD3, SMAD4, SMARCA4, SMPD1, SNAP25, SNCA, SNCAIP, SNCB, SNTA1, SOCS1, SOCS3, SOD1, SOD2, SOD3, SORCS2, SORD, SORL1, SOX2, SP1, SPARC, SPP1, SPR, SQSTM1, SRC, SREBF1, SRF, SRXN1, SST, STAT1, STAT3, STAT4, STIP1, STK11, STK24, STK25, STK39, STK4, STUB1, SULT1A3, SUMO1, SUMO2, SUOX, SYK, SYP, TAC1, TACO1, TACR1, TAF15, TALDO1, TARDBP, TARS2, TAT, TBK1, TBP, TCF7L2, TECRL, TEK, TERT, TF, TFAM, TFEB, TFRC, TGFA, TGFB1, TGFB2, TGFB3, TGFBR1, TGFBR2, TGM2, TH, THBD, THBS1, TIA1, TIMP1, TIMP2, TJP1, TLR2, TLR3, TLR4, TLR5, TLR6, TLR7, TLR8, TLR9, TMEM161A, TNF, TNFAIP3, TNFRSF10A, TNFRSF10B, TNFRSF11B, TNFRSF1A, TNFRSF1B, TNFSF10, TNFSF11, TNFSF4, TNIP1, TOP1, TOR1A, TP53, TP53INP1, TP73, TPH1, TPI1, TPK1, TPM1, TPO, TPPP3, TPT1, TRAF2, TRAP1, TRDN, TREM2, TREX1, TRIM21, TRMT10C, TRPA1, TRPM2, TRPV1, TRPV4, TSC1, TSC2, TSFM, TSPO, TTN, TTPA, TTR, TUBA1B, TUFM, TXN, TXN2, TXNIP, TXNRD1, TXNRD2, TYK2, TYMP, TYR, TYRP1, UBC, UBE2D2, UBE2L3, UBQLN1, UBQLN2, UBQLN4, UCHL1, UCN, UCN2, UCP1, UCP2, UCP3, UGT1A1, UNC13A, UNG, UTRN, VAPB, VARS2, VASP, VCAM1, VCL, VCP, VDAC1, VDR, VEGFA, VEGFC, VHL, VIM, VIP, VIPR1, VKORC1L1, VNN1, VPS13C, VTN, VWF, WRN, XBP1, XDH, XIAP, XRCC1, XRCC5, XRCC6, YAP1, YBX1, ZC3H12A, ZFAND1

Column: peerj-11-14784-s007.xlsx-sheet1-Univariate_COX_analysis_of_139_differentially_expressed_genes
Caption: normal tissues, and the screening criteria was P value <0.05 and fold change >1.0 (**Table S2**)  1399 oxidative stress genes  Click here for additional data file
Genes (139): ADCY10, ADH1C, ADRB1, ALB, ANGPT2, APOB, APOH, BCL2A1, BDNF, BGLAP, BIRC5, BRCA2, CACNA1S, CACNB4, CALB1, CALB2, CALCA, CCL11, CCL4, CCNA2, CCR5, CCR6, CCR7, CD80, CDC25C, CDKN2A, CDKN3, CHAT, CHGA, CNR1, CP, CR1, CR2, CRP, CRYAA, CTLA4, CXCL9, CXCR3, CYP17A1, CYP1A1, CYP21A2, CYP2B6, CYP3A4, CYP4F2, DAO, DNASE1, DRD4, E2F1, EGF, EPO, ERBB4, F2, FABP1, FASLG, FCGR2B, FGF1, FOXJ1, FOXM1, GAL, GDNF, GPX2, GRM1, GSTO2, GZMB, HAMP, HAO1, HK2, HP, HPX, HRH2, HSPA6, IDO1, IFNG, IL11, IL2, IL2RA, IL2RB, ITGAL, ITIH4, KCNE1, KCNMA1, KLRK1, KNG1, LCN2, LOX, LPA, LTA, MKI67, MMP13, MMP9, MTTP, MYH7, NAT2, NCF1, NOD2, NOS1, NOS1AP, NPPA, PAH, PDCD1, PLA2G7, PLG, PON3, POU5F1, PRL, PTPN22, PVALB, RAG2, RETN, RNASE3, SCARB1, SCN2A, SLC18A3, SLC1A3, SLC4A1, SLC5A7, SLC6A2, SLC6A3, SLC6A4, SLC7A11, STAT4, TAC1, TERT, TF, TLR6, TLR7, TLR8, TNFSF11, TP73, TRDN, TREM2, TRPA1, TRPM2, TTPA, TTR, TYRP1, UCN, UGT1A1, VIP
